Paper: PMC11621345
Gene lists read by software from the paper's tables and supplementary files (Rummagene). Names were converted to human gene symbols, whatever the organism studied; row order is not kept.

Column: 41467_2024_54915_MOESM9_ESM.xlsx-0_Raw_Ct_data-Unnamed_17; 41467_2024_54915_MOESM9_ESM.xlsx-0_Raw_Ct_data-Unnamed_21; 41467_2024_54915_MOESM9_ESM.xlsx-1_Filter___Analysis-Unnamed_17
Genes (9): ACKR2, ARHGEF15, ATP5PF, C6, CLIC1, F5, GPANK1, HMX1, TWF1
